Paper: PMC2988720
Source: Rummagene, which extracts columns of genes from supplementary tables. Genes are given as human symbols even where the study used another organism, and not in the table's order.

Column: 1479-5876-8-106.nxml--Main; 1479-5876-8-106.nxml--CD31; 1479-5876-8-106.nxml--CD144
Caption: differentiate into muscle cells, endothelial cells, and nerve cells in vitro and in vivo [**1**]  Five monoclonal antibody panels for stem cell studyCD29(CD144)CD56CXCR4CD105CD90Sca-1CD44
Genes (5): CD44, NCAM1, ITGB1, CXCR4, THY1
